Paper: PMC139375
Source: Rummagene, which extracts columns of genes from supplementary tables. Genes are given as human symbols even where the study used another organism, and not in the table's order.

Column: gb-2002-3-6-reviews3008.nxml--Gene
Genes (10): TBX5, TBX3, TBX4, TBX10, TBX2, TBX18, TBX15, TBX22, TBX1, TBX6
